Gene lists read by software from the paper's tables and supplementary files (Rummagene). Names were converted to human gene symbols, whatever the organism studied; row order is not kept.

Genes (1913): RECQL5 PYCR1 MEN1 UPK3A EDA2R TCEANC2 SLAIN1 HSP90B1 PEPD ACOT13 BCAP31 ADA2 MRPS14 THAP2 PIAS4 HNRNPLL RFXANK DNMT3B SYVN1 MRPS11 RBM12B ARL3 FAHD2A TMEM263 OASL HS2ST1 USP54 TMEM187 MLX FITM2 C4orf36 ANKEF1 ABCA10 ZBED8 NRDC JAGN1 SPCS1 ALDH6A1 EMC4 PCBD1 COX11 ELP4 DTWD2 HGF SLC30A6 MLKL CDH1 HPCAL1 PTGR2 MRPL2 ACADVL FUT8 CTSB TUT1 ZNF283 HSD17B4 LMAN1 PNP ZNF616 GIMAP2 SPCS3 MPZL1 SLC47A1 CDKN1C EIF2S1 AKR7A2 BCL2L14 PPOX ARHGEF35 AKAP19 BCAN SAMM50 CDPF1 TMEM179B TPD52L2 FAM227B MPST COQ9 SPIN2B AIG1 TET1 ATP6V0A1 LPIN1 PPFIBP1 CLTC TVP23C CD27 EMC2 JRK ISG15 LAP3 ADGRG5 HDAC8 HSDL1 ZNF79 SELENOK LRRC8C UROS PELO AVEN ATP8B3 PLEKHA4 TCAIM PARN ISOC1 STAT2 ARMCX2 CCDC61 RWDD2B NCMAP FERRY3 NSMCE2 PHETA2 SLC35A4 PDSS2 SLC67A1 COQ8B SMG9 GLB1L GPR155 PLEKHH3 DDB1 SPRYD3 DYRK3 MED12L CAV1 HEXB GOLGA3 UBXN2B QDPR DHX58 COQ4 TREX1 FAM8A1 TASL RRP1 CCDC117 QPRT IFI16 AP5S1 SCOC FAM220A MAN1A2 ZNF197 PIN4 KCNK6 DHX34 OSBPL3 LACTB2 IGFLR1 PNOC CD151 CARNMT1 VPS45 IDH1 TARS3 SLC26A6 ABHD6 POP5 ZFYVE16 AGPAT1 UBA1 MRPS2 SUMF2 SEC62 TMEM165 PRDM1 TECPR2 UTP11 ENOX2 TNFSF8 EYA2 MPI MRPL49 AP2M1 PPP1R3B ZNF621 MOSMO HS1BP3 SMTN MEAK7 PRMT7 CLPTM1L PYGB ABCB7 CIROZ AK6 HDLBP RTN3 GTF2H5 ALDH9A1 BSCL2 NAXE PDHB FTL NDUFS1 C19orf25 ABCD2 LCORL CASP10 PDE6D PSENEN ATPAF1 COX15 ARFIP1 FLAD1 SLC39A11 RPS27L MTRES1 MFSD1 SPIN2A EAF2 FGFR1OP2 PLA2G12A SCAMP5 FAM219A NDUFA2 YIF1A PLPBP TMEM68 HYLS1 ABHD18 EIF4E3 GPX1 NIF3L1 CCL25 SMIM15 GANAB CLCN3 PPARA GFI1 PARG ECH1 HAX1 ITGA8 KCTD3 GNB3 UBQLN4 ARHGAP18 MAGEH1 HSPA13 MINPP1 KLHL8 FAM117A ARL11 HELB TXNDC16 DHDDS RPAP3 FAM50A SLC35C1 SHROOM3 SDAD1 ATOX1 B4GALT2 CACNB4 DEPP1 LDAH TMEM80 HSPG2 NFYA PARP4 SMUG1 CARD6 POMGNT2 MRPL40 ZNF75D UNC119B PARL HSCB PXMP4 MOGS TMEM214 BCORL1 IFITM1 SS18L1 TMEM106A NAGLU DST FAM89B CD274 ARF4 RBM47 ALG2 PDHX SERPINI1 HM13 DISC1 TM9SF2 MCUR1 CPSF2 ELAC1 GFM1 PITPNC1 TM9SF1 IFT27 RCBTB2 MCEE MAPDA MINDY1 STN1 COG6 RNF214 SUCLA2 STK3 C2CD2 LRIF1 ATP6AP1 ICAM2 SLC44A1 RPP25 EXOC4 SDHB ATRN SPSB2 COPZ1 MGST2 ITGA4 IFITM2 PLGRKT DNAJC7 SEPHS1 SIL1 SGSM3 GSS ERCC8 IER3IP1 FAM114A2 B3GALT4 SMYD2 TXNDC15 EDEM3 SCAMP2 MKKS TENT5C AARS1 BTK AHCYL1 POC5 STIMATE ZBTB42 GVQW3 DCXR REEP3 FKBP7 PRICKLE2 NCSTN DNAJB9 BORCS6 NAT1 PIGN PAAF1 GNS MRPS5 TMEM147 BTN3A2 OGDH PIGF ITGA6 MAT2B CAMKK2 CHTF8 SULT1A1 BACE1 ALKBH3 CCDC102A KDELR1 ARHGAP30 RNF5 FXN OCEL1 TSLIG1 CCR1 DOLPP1 ZNF841 PDP2 SLC25A42 BLNK GTF2A1 CEP162 CCZ1B FAM3C TIMCC ACSF3 RPRD1A CD200R1 ZBED8L PSMD4 TSPAN13 TRIM56 BCDIN3D SEC24D PGM3 KIAA0586 ACTMAP PNKD ABHD10 NEU1 MAP2K2 LIMD1 LYSET SURF4 UFSP2 CUEDC2 GSTM2 CHM CD53 DHX16 UBE2L6 MED11 NXPE3 EEF2KMT RAD50 TMEM140 CEP97 FMO4 ENKD1 ZSWIM9 RALBP1 LRRC3 RAB13 ARFGAP3 PCMT1 MON2 MYRF PPP2R5B SMIM11 C1orf56 CLPB SLC38A12 ABCB6 DIPK1A NDUFB3 TMEM39A BMP6 CSF2RB EIF5B DFFB ZSCAN31 ZNF780A RNF24 INKA2 OMA1 COMMD4 HOXB3 CCS SLC30A7 TMEM198 METTL6 ANAPC5 INPP1 HINFP TBC1D8B CCPG1 NT5DC1 RCAN1 TCIRG1 TRIM69 MRPL36 ZNF253 VSIR CERKL NOMO3 TRIM32 OAF H2BC15 SCLT1 IMPACT ZNF717 RAB3B DTWD1 WFS1 PSMC2 ZNF518A BRD3OS H2BC5 RNF34 TMEM65 RAP2A ERC1 HEXIM2 SLC35A5 CZIB MAN1A1 MON1A XKR6 SLC45A4 CSRP1 SAMHD1 MRPS33 UGGT1 UTP14C PAK1 PRICKLE3 PSME2 UQCC6 PPP2CB TTC9C CADM1 PSMA3 FARSA SKIC8 PSMA8 ASTN2 ATP6V1C1 SLC33A2 GATD3 PRDX4 RAB6A OSTF1 SSPN LIME1 MTG2 HOOK1 GHITM SERAC1 TRIP6 SLC2A8 SRBD1 GJB2 POLL SNAPC2 INO80E MCCC1 PARP10 HCFC2 COPG1 COX5A PLS1 OGFOD3 VCF2 MAGEF1 TMEM223 PIGV HDHD3 TMEM184C TECPR1 UNC13B FLI1 FAM149A CYB5R5 SIRT2 PLXNC1 P4HB KHK TFCP2 NDUFB2 CSTF1 LAMP5 ACO2 TMEM126A CNP SLC35E3 ATG7 OXSM CD164 CNKSR1 CPNE5 TBL2 SRPRA ZSCAN22 OPA3 POLR2L SCAMP3 LRRC45 ZNF132 BKGD MYO1D DCAF6 CD59 ATL1 POFUT3 CLDN12 IRF7 CTDSP1 H3C4 YIPF2 TP53RK PPP1R13L BTN3A3 NCDN CHRNB1 ATP5IF1 IDH2 PIGK MST1 CHID1 LZTFL1 INPP4A ARF3 LRRC8D PSMB2 B3GNT9 PURA BRK1 SHISA5 TCN2 PARM1 IRF2 CD226 GADD45A POLR3A TUBG2 ATP6V1A DPY19L1 MRI1 AGTRAP DTD2 TRIB1 ARMC10 RAB10 SGK3 MX1 PSMB8 C11orf68 NDST1 H6PD ANO8 TMED10 MPND SWI5 KEAP1 PIM2 ERAP2 QPCTL CHEK2 WBP1L TRAPPC6B TSPAN5 TMLHE DENND6B CCDC121 FBXO4 TEX9 ITGAL KRCC1 CHPF ATP13A1 ZNF688 SLC17A5 TM7SF3 ROCK2 CHPF2 SPSB1 ZNF282 CHCHD1 GOLGA5 SOWAHD SELENOF PKHD1L1 AAAS SUFU DLG5 DENND1B SCARB2 AZI2 TECTA PIGO MFSD11 EML2 NUDT14 PCNX4 HMBS TMEM218 KLHDC3 GGT1 PRSS21 TTC23 SLC50A1 SLC25A46 PIK3R3 ERO1A PLCD1 AAK1 ALDH1L2 TRMT112 SLC38A7 DERL3 SDHD PIP4P2 NCLN ALDH2 GLIPR1 HPS3 TRIM14 PLXNB2 LARP4 CAPN1 TPD52 MBLAC2 SLC25A23 C10orf88 BCKDK IFT81 SPHK2 CTSD PSEN2 SEPTIN3 TMEM107 AGAP2 MID1 DERL1 PPP1R11 ZSCAN20 PYCR2 FAM171A1 ATRAID GIPC1 POLR3B H2BC12 SNUPN METRN APOL6 ST6GAL1 TBC1D10B TOR3A CHST12 STOM ZNF347 RMND5B SEC61A1 FRZB SND1 SLC15A2 HEXA ATG4C PARP9 RAB40B FAABTP PRADC1 IFI27 LIMS1 CTIF APOBEC3F POU2AF1 DOK3 CLCC1 CYBA MOV10 RILP PRPSAP1 B3GALT6 GMPR NINJ2 MGMT ZNF524 LAMP3 UGGT2 VIPAS39 NDUFC2 CFDP1 LAX1 VKORC1 MACROD1 AK9 CHMP5 PHAF1 ABHD8 ABHD4 DHRS13 SAR1B COQ7 RGS5 DDX18 PREB SCRIB PLOD3 NEK1 XIAP DMAC1 SLAMF6 ARMC7 STBD1 CYP4V2 PAOX RAD9A ERLIN2 PUSL1 ACADS IGF2R BBS10 NMRAL1 RIMBP3C TRIM27 DCTN1 ZNF696 H4C8 RNASEH2C SMARCAL1 TRIP11 P2RY6 VPS54 NME6 GALNT2 SGK1 CFAP126 KANK1 AGPAT3 VPS36 COQ5 PRPSAP2 MANEAL UBA3 ACOX3 OAS3 CREB3L4 LY96 MITD1 FAAH2 PRKCI POMK ANGEL1 LPCAT4 TXNDC9 DENND10 H1-2 UBL7 MRPS10 SCNN1B FBXO22 STOML1 GAS6 MCCC2 PKD2 ALG1 ZNF74 TAPBPL PIGBOS1 GUSB NDUFA3 PTP4A3 YIPF4 MRPL57 DHFR2 CKAP2 PMM2 DAB2IP FAM89A YIPF6 TRMT1L ALDH3A2 ADA FICD TRAPPC3 ERAP1 ARHGEF19 B3GALT9 PAPSS1 MGAT3 RINL TXNDC17 ARMC9 SYNM IFITM3 NAPEPLD RMDN1 TEX2 SNX27 APOBEC3C CASP1 CLCN4 PYCR3 DCPH1 CREBL2 ZMPSTE24 TK2 GLT8D1 ZNF322 ZNF780B VCP NXT2 FBXL8 DHRS4 RAB5B B2M PDCD2 PNPO NDUFS6 ECHDC1 CD38 SETDB2 CPT2 EPB41L1 APTX TMEM69 SLC39A4 ATL3 ENTPD7 ARID3A BFSP2 CMC1 APOBEC3G IPMK RAB1B VKORC1L1 NUCB2 PLCB3 GGACT IL15RA TRMT2A THAP8 LSM12 ZNF213 HEATR3 CHIT1 RWDD4 FOCAD HYAL2 ACBD4 ZNF33B THTPA ERCC2 RHOU FKBP14 IFIT1 GTF3A CLHC1 CRIPT DOLK TXNRD2 DROSHA PTRH2 LAMP2 RFT1 CYSTM1 BCL2L1 KIFAP3 POMGNT1 PRDM15 UQCC2 NBR1 NR1H3 SLC35B3 OGFOD2 SCRN3 LIN52 NDUFAF3 SEC13 GPHRB DPAGT1 ZNF546 LRRN1 ATP5PF ZNF691 GRK4 BLOC1S6 PUDP FAHD2B KIF13B EFEMP1 ACP2 CDK18 TIMMDC1 SYNGR1 DTX3L PI4K2B RCN1 MROH8 TMEM129 BCL2L13 OGG1 TTLL11 IFT74 DCP1B IGIP CANX ATP5MF TXK TMEM106B GOLPH3 SQOR STAP2 PRR5 APOL2 ARSB ZNF473 TBXAS1 LAMC1 TOR4A FAM114A1 TMED9 TMEM14C PPIE COPB2 COPZ2 PCBD2 TRIM35 LRRIQ3 SPOP ATP6V1D RASAL3 EHHADH SOS1 NDUFA11 B3GALNT2 CYB5D2 LPIN3 GLRX2 HERPUD1 GTF2H1 ZNF189 CD300A RIC8B CDKN2C SSR1 RAB6D RRAGD MAP3K13 ZC3H13 SLC4A2 ATP5PD CEP83 INTS8 HDHD2 TMEM143 HOXB4 EARS2 PARP2 ATXN10 SLFN13 WDR25 PSMD8 PMEL OSBPL9 SCFD2 FBXO6 RNASEH2B SERPINH1 MTHFSD RRP36 DNASE2 TRMT13 TTC38 SSR4 FLOT2 GIPR ZNF146 MLYCD ACSS2 HSD17B12 C1orf74 ACVR2B FOXRED1 CLN6 RAB3D KCTD21 TLR7 NUDT6 ATF6B ACVR1 DQX1 AFG1L COX18 EBPL PLOD1 CRADD SURF1 PHF6 MOSPD2 LAG3 HMGCL HID1 LYPLA1 XBP1 CRLS1 MPDU1 IFI6 ERCC4 RNF14 NQO2 RETSAT SLC12A3 ERLEC1 IDE MEI1 HSPA5 MRPS18C SEC23IP METTL13 PRKACA ATP6V0E1 SLFN12 DYNLL1 ZNF692 ZDHHC16 H2BC12L TCHP KCNN3 OAS1 C4orf33 BRD8 ATP5MC1 GLRX ATP10D WIPI1 PGPEP1 AGA KIAA0040 TMEM126B SSNA1 CTBP2 ADORA2A SSU72 TMEM70 CDIPT MRPL41 JCHAIN PPP1R26 ARSA RHBDD3 CMTM4 RDH10 IMMP1L GYG1 SNAPIN OSTM1 NAA10 CRYBB1 METTL5 SEC24A RPAP1 PPCDC OSBP2 MIXL1 KIF1B SEC23B NUBP2 SLAMF7 LEPR COASY TOR1B RNASE6 PDK1 TRADD SLC12A4 RIMOC1 GBGT1 LMBRD2 NMNAT1 C4B IFT25 ME2 FECH HMCES ALDH18A1 EXTL2 C19orf12 POLH WNT5B PLEKHA8 DCBLD2 DDX1 ALG3 ACSL5 AFF1 GOLGA7 XRCC4 TMEM117 AKR1A1 KIAA1586 BORCS8 TBCCD1 C1R NIT1 ECI1 SMPDL3B MTIF3 SMPD1 PCCA RNPEP RHOT1 SLC25A11 SCPEP1 MED8 SLFN11 RPUSD3 KIAA0319L IGLL5 C5orf63 FCGR2B ZNF613 HFE SFMBT2 TCEAL9 UNC45A VPS72 ZFP41 MRFAP1L1 PTER RNLS DPY30 ATP8B2 FBXO16 TMX2 MTX2 FBN1 NEK4 ANAPC11 CEP250 GPHRA BHLHA15 NIPAL3 STYXL1 TMEM200A APLF CDIP1 NVL HEMK2 STYX TTC1 ATG4A UAP1 MFAP3 CERK SAMD9 AHCYL2 SAMD9L DNAJC10 MGLL NUP62CL XRRA1 INSR PYGO2 ALAS1 SUOX RIGI ZNF609 CAT CARD8 GPR180 EEF1AKMT3 VPS35L KLHL27 TNFSF13B TIGD6 TLDC2 MTFR1 TEX264 SLC35A1 NIPAL1 ZFYVE28 TECR TMEM254 ELMOD2 GTPBP3 FAM78A STT3A PEX10 INTS3 MSRB2 CTSA NSMCE1 PCTP C14orf119 MPLKIP SLCO5A1 KCTD1 YAE1 TBC1D24 ZC2HC1A L3MBTL2 GTF2A2 CEP20 CAPN2 SPCS2 PDHA1 RNASEL GOLPH3L ETFB ABHD12 C19orf38 ARLN ANXA5 GLCCI1 SIRAL1 UEVLD CCDC142 UGP2 GCDH LARGE1 H2BC4 UROD IDNK AARS2 COPS7A CYSLTR1 ACYP2 PLBD2 APOO OAZ1 TRAM2 PFDN6 MOSPD1 RWDD2A LEAP2 DSN1 EDNRB DNAAF10 NUDT9 GBA1 AACS ZNF174 GOLM2 VILL MRPL43 GABRR2 GMDS GLCE COPRS CDC34 GLG1 NOMO1 SLC25A12 RNF170 DNAJC15 RPS6KA4 DTX3 DHRS4L2 B4GALT3 PUS3 ACOT8 RXYLT1 DZIP3 ZNF772 KDELR2 RUFY4 TMEM45A EIF2B1 ESR1 SUPT20H CHST15 TMEM9 JKAMP NDUFA8 SLC16A14 REEP5 CCR2 VARS2 ZNF544 FKBPL AAMP SNAI3 CCDC71 APOL1 PMEPA1 ZNG1C MVB12A APOLD1 TTC33 NDUFV3 C3orf70 SIX5 TSR3 CITED2 TMEM39B EFNA4 PPP1R7 NANS BOLA1 EPHX2 DBP GBP3 FOXRED2 CCDC134 STAT1 KIAA0513 DCAF12 RNF167 PLD3 DNAJC1 MFNG ZFYVE21 ZNF234 RPUSD4 IRF4 GMPPA CPD LY6E PPP1R3D PTK2B ZNF133 ZNF429 CIAO2A HDDC3 NELFB ALG6 GOLGA2 PRSS16 FAM90A1 CAB39L FKBP11 FLOT1 EIF4G1 FASTKD3 JRKL THAP1 PWWP3A SEL1L CA13 DNASE1 TNFSF10 DRAP1 IQGAP2 BCKDHB ZNF275 RIOX2 MUS81 SLC25A4 DUSP7 PSMD10 TCF3 HMGN3 IRS1 SPATS2 FKBP3 TXNL4A PDE4DIP FERMT3 C20orf96 CLIP4 KCNA2 DGCR6L STAMBP POLN CCDC7 GPHN SMYD4 PLEKHN1 MAGED1 HERC5 CDKN2A IMPDH1 GNG5 THAP5 SFXN4 HYOU1 SNX33 TNFAIP2 MRS2 E2F3 PCED1B MBTPS2 CORO1B LMAN2L TGDS MTUS1 EDC3 NAPA CSTF3 RGS14 ORMDL3 SNAPC3 TMEM260 MED18 TBCEL MAP7D3 SIRT5 ZNF226 BSG MRPS16 ANKRD46 SLC29A3 APMAP BHLHE41 CRELD2 IPO13 DCAF7 R3HDM1 RNF213 GSTZ1 LYSMD1 ECI2 MRPS18B TIPE1 VWA5A ZNF710 COG4 FKBP15 TPRA1 NELFE SLC39A8 TFPT DBT METTL1 MESD SSBP3 KLHDC8B RASSF6 PSMB5 PLEKHO2 BLZF1 GYS1 BABAM1 SRP54 MTX1 SERINC3 MRPL17 MRPS31 HDGFL2 PPM1K GNB1L CLDND1 B4GAT1 BUB3 BBS12 AP3D1 GLE1 KIAA0930 SCIN MRPL20 POLR2D RNF122 CDC14B HGH1 AP3M1 PSMB9 GPR55 MMACHC PPFIA3 ARSK POLR2I BST2 APOBEC3D MZB1 ZDHHC9 ZSWIM3 TPMT ZCRB1 FNDC3B HINT2 IFNAR2 TTC31 OR4C6 C19orf47 TBL3 MPV17L2 GPSM2 UQCC1 SKAP2 RAB39B CLTA RNF13 PLPP5 MTIF2 LIPA CSNK2A3 PIEZO1 POLR2J PRDX2 TIFA ORC3 CBR1 CALU TRIM68 PODXL FBXL6 GLB1 ZNF526 DAPK1 FAR2 PCYOX1 CBY1 TMEM141 NDUFV1 RPUSD1 GFOD2 ZNF583 COPS6 TAF4 SLX4IP HIBADH NDUFS2 GPS1 GADD45GIP1 NDUFS7 ANKDD1A TPST2 RPN2 APIP PARS2 CCDC47 LNP1 GM2A ZBTB38 LARP1 ACADM MFGE8 GTPBP10 NOL3 LPXN KPTN MED20 RER1 GOSR2 JSRP1 DYNC2LI1 ETNK1 ATF1 TRIM5 MANEA IGSF8 UBN2 MACC1 ACP6 ZNF175 ZNF786 TMEM186 DUSP26 CBX8 SH3BGRL PNPT1 MPP1 ZKSCAN3 ZNF341 LAGE3 SLC26A2 FAM174A GNPDA1 TRNT1 PKNOX1 SLC25A22 APEH CHST2 OAS2 ZCCHC9 RAVER1 EYA3 FBXL16 BATF2 MCOLN1 LZIC ZFAT CORO1C TEX261 KATNBL1 CYBC1 SLAMF1 ECHS1 CTNS SDHC KIF21A CHODL BLVRB ANXA9 KCNMB3 CISD2 H2AC6 UBE2J2 MLLT1 ZNF225 PM20D1 CHDH ERGIC3 NDUFAF1 FN3KRP DCC GRN GPATCH1 ACO1 ALAD TATDN1 MSANTD4 ANKRD27 SLC25A20 NLK DCAKD HOOK2 SLC41A2 TUFT1 TSLIG3A SLC35B4 MDK FBXO48 MFSD12 ATP2C1 CHAMP1 ZFP64 LDLRAP1 IFNAR1 ZNF140 TIGD2 ALG11 PREPL GIN1 RHBDD1 MRPL50 ZNF70 PHLDA3 SLC12A6 ZNF425 ABHD3 MICU1 ZNF215 ERGIC2 TRAPPC6A TMEM205 ZNF674 MYCBP ISL2 CXXC1 NPC2 CCM2 UFM1 MPV17 FBXO39 SLC37A2 NT5C3A IGF2BP3 SIAE YES1 GNL3 HMGN5 KIAA2013 DPM2 PSMC4 NUGGC RAD52 PLSCR1 ZNF41 MINAR1 MTNAP1 M6PR PHPT1 POGLUT3 PIGM CHMP4C CTBS TRIM24 AIFM2 SLC38A10 MARS1 TMEM41A ZNF879 SLC71A2 MGAT1 STXBP4 C4A IKBIP IL12RB1 FRK SPON2 MRPL34 RBM45 RABIF STAU2 MRPS18A COL24A1 ZKSCAN4 TPP1 CLN3 PAFAH2 GBP5 MBOAT7 C11orf24 ZFHX2 NNT G6PC3 ACTR3C SEMA4D EXD2 CRYL1 PRRC1 ANAPC16 HERC6 ACSS1 CEACAM1 HEATR5A NDFIP2 SYNE1 GSTM4 POLR3GL CASP3 SEC22A SKA2 APRT TSHR S100PBP GALK1 SLC33A1 DCBLD1 AKAP3 BID CCDC90B TMEM120A ADCK5 SLC30A5 ABHD14A TSPAN31 STX8 MAGI3 C1GALT1C1 TMX1 CBR4 NPHP4 NFU1 ZNF37A PUS7L CYB561 SELENOS RIPK3 RBM4B RPP25L PGBD2 TMEM182 IBTK XCR1 EHD4 ANO6 MLEC MAGED2 TMEM230 TMEM59 STARD8 IFI35 ACSL4 MMUT BCAS3 RAPGEF4 APOOL PLCXD2 RABEPK CUL7 PNPLA4 FANCF HARBI1 PSMB6 DUSP5 ALG8 CDKL5 NDUFB5 ZFYVE26 FPGT ZNF143 PRCP RSPH3 YIPF5 GTF2E1 CDK5 NEDD9 LARP1B CEP57L1 CADPS2 DOCK4 EMC9 VPS26B KDM8 TEFM SLC17A9 DHX32 SDC1 NFYC GET1 COMMD3 EIF2B3 CKLF NIPSNAP1 TYMP EMC1 GOLIM4 DHRSX NMRK1 ITM2C TRIM25 NDUFC1 UBL5 FAM217B BSPRY TAPBP SLC39A7 BLOC1S5 FIS1 SMARCA4 GALK2 RTP4 CPNE3 LBHD1 SLFN12L SCYL3 TTI1 SLC1A4 USO1 XRCC1 SEC14L1 TXLNA ITGA10 ZNF248 FAM185A PIGP TANGO2 CIMAP1B UBE3D METTL2B FUOM BET1 SLC38A9 H2AC11 EPRS1 PPP3CB TST MAVS GSTP1 HLA-A RTL10 TSHZ2 NDUFS8 DERA CTNNA1 CFAP54 FAM111A TM7SF2 MAF TMEM161A HEXD
Column: 41375_2021_1234_MOESM6_ESM.xlsx-one-step-up-Unnamed_0
Caption: temporal gene expression patterns of human PCD. This analysis identified 8419 genes (Supplementary Table **S3**)  Supplementary Table S3

Genes (1927): TTC9C GLE1 DUSP26 GOSR2 PI4K2B RPP25 BRD3OS UBXN2B FAM114A2 RTL10 PMEL ATP8B3 RSPH3 GALK2 ADORA2A CRYBB1 FAM89B KIAA0319L RBM12B XIAP APOO SIL1 LARP1 LRRN1 CLDND1 POLR2I ANO8 SLC39A4 B3GNT9 MINAR1 RAB5B MYRF TMEM106A KIF13B COMMD3 PXMP4 EPB41L1 MAP3K13 PNOC ACOT8 AACS UNC13B SFXN4 BCDIN3D BCL2L13 IRF4 DCPH1 PRRC1 RAB1B LEPR ATPAF1 RIPK3 COPB2 NANS MKKS PCMT1 B4GALT3 BCKDHB NAXE HSP90B1 BUB3 NDUFV1 ABHD10 OGFOD2 ACOX3 NDUFA2 SERAC1 QDPR MPV17L2 ERCC8 SEC61A1 OSTM1 HID1 ALKBH3 DPAGT1 PKNOX1 UBQLN4 ATOX1 TMEM140 DNASE1 HOMEZ SURF4 GIMAP2 TFPT MFSD12 CCM2 FAM220A TECTA AAMP STAT2 LEAP2 BSCL2 CLHC1 HEXB HSPA13 ACSL5 CPD MDK CHST12 HINFP ATP6V1C1 RNF13 POP5 LAX1 B4GALT2 C4A NINJ2 FNDC3B JSRP1 ARHGEF35 ISG15 SIRT2 SRBD1 RIOX2 ZNF79 SMG9 SPCS2 TBCEL FAM174A GPHRB NEK1 ZNF225 ACP6 COPG1 HOOK2 NDUFAF3 BCL2L1 TFCP2 DHRSX TTC23 ERLEC1 TTLL11 OAF CASTOR2 SDAD1 APOBEC3C AP5S1 DPY19L1 HEXA HEXIM2 GFM1 NUDT18 CIROZ RMDN1 VPS26B FAM117A FLAD1 NIPSNAP1 POLR3B AFF1 ADA2 CEP97 SDHD PDSS2 ARHGAP42 PIN4 RRAGD PARM1 DIPK1A MST1 NDUFB3 TK2 CDKN2A HDDC3 FBN1 ZNF425 RIGI CLPTM1L H4C14 CDH1 GIN1 SLC25A23 PARG NBR1 FAR2 TMEM214 RPS6KA4 MRPL43 FOXRED2 ATP13A1 RCAN1 RNF122 VCF2 ATL3 HSD17B12 RAD50 KCTD21 HMGN3 TECPR2 TRIP11 NQO2 DPY30 MPLKIP CSTF3 HERPUD1 SEC24A ZNF879 RIMBP3B PSMD10 FBXO39 EEF2KMT AGPAT3 CDKL5 DISC1 TMEM263 C19orf12 DHX34 CLPB TEX2 ZNF524 NIF3L1 GBA1 DEPP1 TRIM14 TOR3A MRPS18C TMEM45A ZNF674 NPC2 NAT1 SEL1L RAVER1 SLC38A7 PCNX4 GPS1 CDPF1 TNFSF8 BSG SEC14L1 IFT74 RHOU GPHRA PLPP5 ZNF133 APOBEC3F TMEM129 RNF5 TRIP6 DMAC1 PITPNC1 ARHGEF19 MED18 PMM2 BCAP31 PRKACA MINDY1 ERC1 NUGGC CRLS1 ZDHHC16 FAHD2B IL15RA ZNF75D HPCAL1 DNAJC15 RNASEH2C PAAF1 TRIM5 EMC2 PDK1 NUBP2 KCNA2 PRSS21 FBXO48 SLC37A2 KEAP1 PPFIBP1 ITM2C IGSF8 ARF3 ABHD8 DDX18 TTC33 PLOD3 VWA5A CLCC1 TNFSF10 C4B KLHL8 ALAD PSMC2 ICAM2 CD27 CIAO2A SLC35A5 TMEM126A LRRIQ3 SSR1 PSMA8 MACROD1 BOLA1 ECHDC1 ENKD1 LYSMD1 HM13 PPFIA3 MCCC2 STAP2 IFI27 ZNF282 CEP83 IPO13 EXOC4 RPAP1 SLAIN1 GNL3 ZNF74 ZFAT IGF2R SMIM15 SLCO5A1 MANEAL FERMT3 CD38 FUOM SHROOM3 ZNF841 NAA10 ARMC7 TMEM70 SPCS3 PKD2 TCEAL9 SRGAP2 AGPAT1 SAMM50 RETSAT DHRS4L2 MIXL1 SNAPC2 METTL13 TCAIM GBGT1 OAS1 CREB3L4 TRADD SULT1A1 SLC25A20 GALK1 DDB1 CHMP4C PMEPA1 POLN SPATS2 PYCR1 C2CD2 OR4C6 ESR1 AIFM2 PCBD1 SLFN12L CHIT1 HS1BP3 UFM1 HOOK1 ZNF215 CPSF2 DSN1 MGAT3 GPX1 INPP4A CERK SH3BGRL LENG9 NDFIP2 IFI16 BKGD DNAJC10 SIRT5 XRCC1 KCNK6 CCDC7 H3C4 TMEM223 METTL1 UGGT1 GRK4 TMEM14C FAM47E-STBD1 SLC35E3 PSMD8 ABHD3 MRPS11 CPT2 PPP1R7 PIGP H2BC12 YIPF6 MX1 DUSP7 ANXA9 MRPS5 NDUFV3 RHOT1 PRICKLE2 SAMHD1 ACVR1 AGAP2 PLOD1 NR1H3 IRS1 TSHR DNAAF10 SLC50A1 LIME1 DNMT3B ZFHX2 SGSM3 SUOX EPHX2 MCUR1 FAM8A1 MRS2 GLT8D1 APOLD1 TST TPST2 MID1 GHITM SLC39A11 FAM219A MED12L BRK1 MLEC IDH2 ATP6V1A BCAN ATP10D UQCC6 DYNC2LI1 HDHD2 CORO1B UBA3 IGL OGDH ZFP41 CHDH CISD2 TRIM35 MBOAT7 LMAN2L HSCB NDUFS2 HINT2 KIAA0586 LRIF1 PUSL1 APIP MCEE THTPA FAM78A GBP5 C3orf70 C19orf38 TANGO2 NMRAL1 RNASE6 DZIP3 MTX2 CHODL LAG3 IFITM2 HMGCL PDP2 IL12RB1 SYNM MCOLN1 PLCXD2 EIF4G1 PIGF SYNE1 DYNLL1 DRAP1 AHCYL2 PYGO2 VPS54 IFT27 CARD6 ANKEF1 REEP5 MED20 MLLT1 GNG5 GLB1L ARMC10 PUS7L SLC15A2 RNASEH2B ELMOD2 CD53 GRN MANEA TRIM32 TVP23C TCN2 PARP10 SLAMF1 NXPE3 PELO PLD3 CCDC90B ALDH9A1 DNAJC7 PGPEP1 MPI PREB KIAA0040 APOL6 METRN FAM227B JRK COX15 LIMS1 ZNF234 TRIM24 TXNDC17 DQX1 ABHD4 QPRT SUCLA2 CAT MED8 ZFP64 MMACHC ECHS1 IBTK SIRAL1 AAK1 CD274 ZNF226 SLC26A2 RCBTB2 ERO1A RDH10 CCZ1B ATF6B CHID1 KCTD1 UROD CUL7 PCYOX1 NFYC NLK TBL3 MPND PPCDC CLN3 TAF9 LPIN3 TPD52 ZNF248 IDH1 FLI1 OGFOD3 ZNF322 CCDC117 C11orf24 ZNF429 RGS14 ACVR2B RPUSD1 AP3M1 TAPBP ARSA HYOU1 SLC1A4 CACNB4 PLCD1 COPS7A EIF2B3 BABAM1 NIT1 BCL2L14 TMX2 ZSWIM3 ORC3 ADCK5 LIN52 EHD4 RECQL5 CDK5 MFGE8 TSLIG1 CCL25 ZNF132 TEFM AIG1 HOXB3 PARL PCCA TIGD6 XBP1 ARMC9 CLDN12 PRKCI TMLHE TRMT2A GSTZ1 ORMDL3 APMAP SCARB2 ZNF616 CAV1 PIGV HS2ST1 CRELD2 INPP1 CD200R1 TBC1D8B TIFA DERL1 ZBTB38 GOLM2 DTX3L HCFC2 PPP1R26 CCDC163 ZNF41 PLEKHO2 PSMB8 KLHDC3 GTF2E1 ETNK1 ATP6V0A1 CBR1 TSR3 PUS3 APOL2 GOLGA5 CASP1 TMED9 KLHL27 TIMCC VARS2 NFYA GNB1L H4C15 MRPL34 TASL C4orf36 LRRC3 MFNG FLOT2 FMO4 RFXANK G6PC3 CHRNB1 AFG1L UQCC2 HERC6 RHEX ARID3A KIFAP3 ZNF473 GLB1 GLCCI1 RPUSD4 CLTC H2AC11 NFU1 MAF SCYL3 VSIR TSHZ2 LY96 PAFAH2 LAP3 PRDX4 CADPS2 ALG8 ITGA10 BTK NDUFS1 ARSB MPST DHRS4 CFAP54 CPNE3 ZCCHC9 TBL2 TLR7 TREX1 GTF2A1 LAMP5 SLC30A7 FAM114A1 FITM2 MRPL57 HARBI1 HAX1 KLHDC8B ABCA10 TMEM254 BACE1 MGLL CLTA PDCD2 PSMC4 SLC26A6 ZNF780B PODXL TMEM198 BLOC1S6 ABHD14A HEXD CRYL1 PARP9 L3MBTL2 COMMD4 SLC35A1 ZNF140 DOK3 SEMA4D SLC38A12 ALDH18A1 GLIPR1 CCDC142 LOC102724971 PCED1B ABHD18 HEMK2 PTK2B INKA2 CDIPT ZFYVE26 TMEM126B MRPL36 PRICKLE3 R3HDM1 ACTR3C CRADD DCAF12 TMEM186 ATP6V0E1 PRPSAP2 MAGEF1 HGH1 NDUFS8 GADD45A PPIE UBN2 CD59 STOM TTC38 NT5C3A ACO2 CIMAP1B UFSP2 CYFIP1 MED11 DHX16 SPIN2A PPP2CB PPM1K SLC17A9 AK9 TTI1 TP53RK TNFAIP2 ACO1 RIMOC1 TENT5C RTP4 PHPT1 DDX1 ECI2 CTBS MAPDA NUDT6 OSBPL9 DCXR PURA RINL GPSM2 EYA2 UBL5 HNRNPLL SDC1 CUEDC2 ATG4C VILL EMC4 KCNMB3 P2RY6 LIPA RABIF UBE2L6 PTGR2 GLG1 EEF1AKMT3 NIPAL1 ACSS1 ADGRG5 OPA3 METTL2B AKR1A1 CHAMP1 TUFT1 PSMA3 RAB6A LYSET HGF FAM111A ECI1 MYO1D MRPL41 POMK PARP4 RWDD2B ZFYVE16 CHST15 GM2A OGG1 RASSF6 RILP YIPF4 CERKL OSBP2 MSRB2 MAVS SLFN12 TET1 PEX10 DCAF6 SLC12A3 PREPL FOCAD PAK1 NAGLU OXSM MTX1 TRNT1 RRP1 AHCYL1 GOLPH3L TECPR1 FANCF DNASE2 MTNAP1 TEX9 PCBD2 PUDP ZNF772 RNLS YIPF2 GPATCH1 ZSCAN31 WFS1 ERCC4 ZNF347 ME2 ANO6 EXTL2 IFITM3 ATXN10 TBC1D24 C1orf56 PLBD2 TRAPPC6A TYMP AKAP19 GTF3A ZNF544 BSPRY FECH FKBP15 PIP4K2B CTIF EFNA4 C19orf47 MROH8 ERGIC3 UTP14C CYBA TRMT112 UGGT2 CASP10 ZNF70 TMEM200A C5orf63 MAP2K2 LRRC8C BHLHE41 OSTF1 RRM2 GPR180 JRKL MRPL49 SURF1 STYX EIF4E3 CPNE5 SCPEP1 FAAH2 NUDT14 EBPL LDAH NDUFC1 MON1A AGTRAP WIPI1 ZNF37A C1GALT1C1 ARL11 GSTM4 BLOC1S5 SNAPIN TXNDC16 ATP5IF1 DENND1B PCTP SEPTIN3 VKORC1 DFFB BTN3A2 CSF2RB DERA LRRC8D COX18 DBT KIF1B APOBEC3D SYVN1 ZMPSTE24 FBXO16 ZFYVE28 RAB3D DOLK FBXO4 EDEM3 ZNF175 JKAMP ZBED8L LZTFL1 FXN SIAE EAF2 HSPG2 SCRN3 AGA SLC47A1 NAPA MFSD1 CA13 IFI6 NT5DC1 SEPHS1 XKR6 MLX SLC41A2 LACTB2 STN1 PRPSAP1 CCDC71 PAOX DHDDS INTS3 GSTM2 NDUFB5 MRPL20 RXYLT1 ACSL4 ACADM TMEM69 MMUT POMGNT1 GOLGA7 CCPG1 SDHC IGLL5 ZSCAN22 NEU1 TSPAN13 DST HMCES TPRA1 SLC12A6 PRDM1 LARP4 SUPT20H ATP5PD MINPP1 CLIP4 PRR5 MEAK7 ECH1 INTS8 SS18L1 POGLUT3 WDR25 IGF2BP3 SKA2 DNAJB9 FAM89A RAB40B SMYD4 SPCS1 BET1 TBXAS1 PRCP ALG2 AKAP3 ZBED8 NDUFA3 IQGAP2 HDAC8 SSR4 PIGO MRPS2 AP2M1 TMEM230 ARF4 FBXO6 XCR1 PTP4A3 UPK3A KDM8 ZNF717 MGAT1 GADD45GIP1 KIAA2013 BORCS6 TMEM187 SLC33A1 POLR2J CYSTM1 NDUFAF1 SETDB2 MAN1A1 MYCBP PHAF1 ARFIP1 MTIF2 SCAMP5 AAAS GMPPA SNAI3 ATL1 MRPS14 ZNF696 ZNF174 CHMP5 KATNBL1 BTN3A3 UNC119B MFSD11 TGDS MAGED1 ERLIN2 RNF213 GOLGA2 CTSD UQCC1 C11orf68 NUP62CL ISOC1 DGCR6L BMP6 SLX4IP HEATR3 GGT1 COX5A ENOX2 RER1 CSNK2A3 PRMT7 RPUSD3 CYB5R5 ATP8B2 MYO18A ERCC2 EMC9 PPOX PRDM15 ZKSCAN3 FN3KRP COG6 NDUFS7 IDNK HEATR5A UGP2 TPP1 ATP2C1 KIAA1586 TBC1D10B LIMD1 MCCC1 DCP1B HMGN5 AKR7A2 TSPAN31 GOLPH3 SUMF2 MLYCD SNX33 PAPSS1 APTX ZNF197 PNP FAM217B IDE VKORC1L1 VCP ANKRD46 KDELR1 CYB561 LY6E FAABTP TMEM218 MBTPS2 ACSF3 SMPDL3B ACOT13 ALDH2 COQ9 ELAC1 PRDX2 YIPF5 PSEN2 MRFAP1L1 RIMBP3 MTRES1 PNPT1 ASTN2 IGFLR1 XRCC4 COPZ1 LMAN1 SMTN MACF1 STAMBP FAM149A OSBPL3 MPDU1 MAGED2 TRAM2 SLC4A2 MZB1 BST2 AARS2 ZC2HC1A ABHD6 TRIM27 M6PR ACADVL SLFN11 IKBIP MRPS16 SLC35B4 TCHP HSDL1 ARSK SNAPC3 PNPO CCDC121 BCORL1 ABCB6 RNASEL NOL3 CXXC1 DOLPP1 NOMO1 TMX1 NDUFS6 GJB2 MTUS1 FBXL16 SEC62 CFDP1 GLRX2 MOV10 ARFGAP3 ARMCX2 PSMB5 PHETA2 MFAP3 CEP162 PYCR2 TXLNA PTER TRAPPC3 DENND6B TMEM39A VPS35L ALAS1 S100PBP PIAS4 TRMT13 CCDC102A P4HB ZNF688 RPRD1A SLC25A11 JCHAIN SLC71A2 HYLS1 DNAJC1 SLC30A5 NUCB2 GYS1 PLSCR1 CHM CD226 IMPDH1 KDELR2 CZIB CRIPT THAP8 PLPBP FLOT1 CAPN2 IFT25 ENTPD7 TCF3 ABCB7 FPGT TM7SF3 COPS6 CYBC1 CDIP1 DLG5 MPZL1 SMARCAL1 CHEK2 SKIC8 DAPK1 PPP2R5B UBE3D MUS81 CNP DBP SCAMP2 LARGE1 RNF167 FUT8 CCDC47 DAB2IP RWDD4 NAPEPLD UAP1 SLC38A9 RNF214 KIAA0930 LPCAT4 RIMBP3C FCGR2B ATP5MF HOXB4 OASL TM9SF1 FAM185A IFT81 MOSPD2 MEF2B NPHP4 TIPE1 ZNF189 MSANTD4 DOCK4 EXD2 RNF170 ACBD4 ZNF33B TUBG2 SNX27 PLEKHH3 NELFE CMC1 TMED10 SLC25A4 STAT1 LYPLA1 TMEM179B TCIRG1 GMPR TUT1 MAT2B OTUD7B MEI1 ERGIC2 ZSCAN20 MRPS18A ELP4 TM9SF2 IFITM1 SLC12A4 GNS SEC24D TMEM65 RBM45 OAZ1 POLR2D COQ8B ITGA8 KPTN CHST2 MLKL SLC39A8 SMARCA4 SLC67A1 MAGEH1 SDHB RPAP3 APOL1 TSPAN5 COX11 NNT TMEM9 PSMB9 SCIN TMEM184C QPCTL PKHD1L1 PEPD FRK RUFY4 ALG3 RAB10 TRIM56 STIMATE TIGD2 STYXL1 ATP6AP1 GTF2A2 MRPL50 KANK1 MICU1 WBP1L CLCN4 MAGI3 TPMT CARNMT1 APEH GNB3 STX8 ACP2 ANAPC11 BFSP2 MITD1 PLCB3 CTNS SLC29A3 RASAL3 TMEM106B SYNRG EDA2R ZNF710 COQ4 SPSB2 PHF6 SLC30A6 POLR2L YAE1 APOOL TMEM117 MPV17 MPP1 OAS2 LDLRAP1 ETFB BRD8 FAM50A KRCC1 ANKRD27 NCSTN NSMCE1 ALDH1L2 THAP2 COASY RAB13 SND1 TECR ZDHHC9 ALG11 RWDD2A HPS3 CCDC134 SEC22A CDKN1C SLC45A4 DHFR2 RPN2 SLC25A22 TMEM165 TOR4A TAPBPL JAGN1 NELFB FGFR1OP2 ACADS SPON2 RRP36 MGST2 IFNAR2 PIEZO1 SMIM11 RNPEP ZNF609 UBL7 AP3D1 LCORL ST6GAL1 NCDN SLC16A14 TOR1B GLRX SLC25A12 PM20D1 SGK1 CFAP126 PPP1R13L SSNA1 TPD52L2 SPOP POU2AF1 SMPD1 PIGM FKBP3 ITGA4 TRAPPC6B ANGEL1 TMEM120A FTL MTFR1 GYG1 PPP1R11 ACTMAP B3GALT6 BORCS8 RMND5B CEP20 CBY1 SLAMF7 SMYD2 ZNF583 CD164 IGIP HMBS KCNN3 CYP4V2 HIBADH PLGRKT DENND10 NVL INSR SEC22B NDUFA11 ATRAID SYNGR1 PARP2 SPHK2 ARHGAP23 ZNF692 CKLF EMC1 ZC3H13 PARN FKBP7 TCEANC2 NME6 SERINC3 CORO1C MOSPD1 CYSLTR1 SEC23B SLC35B3 FBXL6 SUFU TRMT1L ATP5PF NMRK1 CLCN3 RAPGEF4 AZI2 ANXA5 SLC44A1 PIK3R3 ATP6V1D TEX264 TMEM68 GABRR2 PIGK PDHA1 POLR3A FRZB ALG1 BLZF1 ZSWIM9 PGM3 RAB3B CDK18 B2M SLFN13 NDUFA8 DROSHA IFI35 HSPA5 LSM12 UBA1 H1-2 NDUFC2 SEC23IP MOGS ERAP1 DTWD2 ZNF621 SCRIB TMEM182 C10orf88 LAMC1 ZNF253 DCBLD1 BCKDK SLC2A8 CAMKK2 CTBP2 THAP1 SLC25A46 STT3A C1orf74 ZNF518A PSMB2 EFEMP1 MACC1 VPS36 ALDH6A1 POLR3GL EDNRB TTC1 IFNAR1 RIC8B GPHN GALNT2 GAS6 SRPRA CDC14B PDE4DIP NMNAT1 FIS1 SQOR SLC38A10 ANKDD1A ZNF2 ANAPC5 SLC25A42 PSENEN MRI1 UROS DCAF7 CEP250 FKBP11 IRF7 MRPS18B LNP1 ATP5MC1 TRIM25 GFI1 POLH CLN6 CHCHD1 RAD9A BATF2 RBM4B DTX3 GFOD2 CCR1 BBS12 CSTF1 DCAKD MBLAC2 GOLGA3 TXNDC15 ZNF143 KHK SPSB1 ARHGAP18 GSTP1 PSMB6 EIF2S1 MVB12A ZFYVE21 SERPINI1 GSS CYB5D2 CTNNA1 AVEN ZNF780A OCEL1 C14orf119 B3GALT4 USO1 PLEKHN1 LPXN CAPN1 DUSP5 MON2 PPP1R3B COPRS HYAL2 CNKSR1 BCAS3 NDST1 TMEM59 ARLN OMA1 CEP57L1 CCS DPM2 ZNF613 RPS27L MRPS31 SCLT1 DCTN1 TARS3 LMBRD2 ABCD2 PDHX CKAP2 SIX5 TXNL4A SHISA5 MTHFSD GATD3 C19orf25 SMUG1 PPP1R3D CTSB GCDH PSMD4 ZBTB42 EIF5B METTL5 RTN3 RHBDD1 IMPACT EML2 H2AC6 COG4 HELB SERPINH1 OAS3 NEDD9 RCN1 GPR155 ITGA6 CEACAM1 ATG4A PLS1 PLXNC1 TEX261 SELENOS TATDN1 STAU2 SPRYD3 CSRP1 ZCRB1 SSU72 PLA2G12A ITGAL TMEM161A FICD SEC13 TXNRD2 ADA GPR55 STARD8 YIF1A H4C8 IMMP1L GIPC1 RNF14 RGS5 TMEM80 FBXO22 NRDC E2F3 IFIT1 SLC17A5 ZNF691 NCLN IRF2 FKBPL MRPS33 MRPL2 PIGN PFDN6 CD151 HFE HLA-A DHRS13 SNUPN ATF1 TMEM41A CTSA HSD17B4 CADM1 MAP7D3 ZNF786 KIF21A MGMT KCTD3 TMEM141 AARS1 PPP3CB ABHD12 TRIM68 FOXRED1 DYRK3 SAMD9 C4orf33 EDC3 HDLBP SOWAHD C20orf96 ANAPC16 LAMP2 FASTKD3 PNKD UEVLD MTG2 TAF4 USP54 IER3IP1 RFT1 CITED2 ROCK2 RALBP1 TXNDC9 YES1 RAP2A RAD52 PDE6D NOMO3 ACYP2 IPMK SLC35C1 PTRH2 SGK3 DHX58 TM7SF2 SAR1B MESD UBE2J2 TTC31 RNF34 PIM2 TMEM147 PYGB RNF24 NXT2 CARD8 APOBEC3G B3GALNT2 TNFSF13B KIAA0513 PIP4P2 RBM47 ZNF146 FAM171A1 CDC34 H2BC12L ARHGAP30 UTP11 POLL CD300A DCBLD2 ISL2 MAN1A2 ZNF275 WNT5B DERL3 FKBP14 FBXL8 TRIM69 NEK4 TMEM205 GANAB H2BC5 RPP25L CHPF2 BBS10 RABEPK NOMO2 CASP3 EYA3 RHBDD3 MTIF3 VPS45 SOS1 NSMCE2 GTF2H1 POC5 GUSB POMGNT2 EIF2B1 BLVRB REEP3 SCFD2 CREBL2 PNPLA4 FAM90A1 PYCR3 CHPF ZNF341 COQ5 CANX ARL3 TMEM143 PDHB VPS72 CCR2 FAHD2A EPRS1 PHLDA3 SLAMF6 COL24A1 ALG6 GTF2H5 BHLHA15 SCOC ZNF283 TMEM107 POFUT3 HERC5 FARSA APRT MEN1 GLCE FAM3C GNPDA1 BID GOLIM4 PLXNB2 EHHADH H6PD LPIN1 ZNF526 C1R SCNN1B DHX32 TIMMDC1 CHTF8 CBR4 SSPN LAMP3 UNC45A VIPAS39 TBCCD1 LZIC PLEKHA4 SFMBT2 PLEKHA8 SLC39A7 PSME2 TMEM39B COPZ2 APLF SPIN2B SLC33A2 NCMAP ATG7 CCDC61 PARS2 CTDSP1 STOML1 GMDS THAP5 INO80E TRIB1 TMEM260 ERAP2 LRRC45 ZNF213 MOSMO CALU COQ7 PPARA ATRN MRPS10 CMTM4 ACSS2 GIPR SRP54 SCAMP3 ZNF546 SAMD9L DCC TXK SSBP3 PRADC1 BLNK LAGE3 STK3 LARP1B TLDC2 NIPAL3 ZKSCAN4 SLC35A4 NDUFB2 SWI5 MRPL40 GBP3 RAB39B CDKN2C H2BC15 CBX8 ALDH3A2 EARS2 TSLIG3A GTPBP10 PRSS16 SKAP2 CAB39L DTD2 FERRY3 NUDT9 METTL6 DTWD1 MRPL17 XRRA1 HDHD3 STXBP4 ZNF658 GTPBP3 GET1 PGBD2 GGACT
Column: 41375_2021_1234_MOESM6_ESM.xlsx-one-step-up-Unnamed_8
Caption: temporal gene expression patterns of human PCD. This analysis identified 8419 genes (Supplementary Table **S3**)  Supplementary Table S3

Paper: PMC8102200 (part 4 of 6)
